Paper: PMC5378042
Source: Rummagene, which extracts columns of genes from supplementary tables. Genes are given as human symbols even where the study used another organism, and not in the table's order.

Column: mhealth_v5i3e29_app3.xls-ND-Code
Caption: guideline content is included as Multimedia Appendix 2; structured guideline content is included as **Multimedia Appendix 3**
Genes (6): MT-ND3, MT-ND4, MT-ND5, MT-ND6, MT-ND1, MT-ND2
